Gene lists read by software from the paper's tables and supplementary files (Rummagene). Names were converted to human gene symbols, whatever the organism studied; row order is not kept.

Genes (50): TP53INP1, H3C2, CCNB2, H3C4, SMC1A, H2AC21, H3-7, CCNB1, MKNK2, H3C8, MXD3, PCNA, DDIT4, BRCA1, MYBL1, CCNA2, CEP55, E2F1, CDC20, TUBB4B, RELB, RFC4, SPC25, CEBPB, BUB3, PKMYT1, UBE2H, H2BC9, EIF4E, SMOX, H2AC20, CENPE, TUBA4A, H2BC13, MDM2, MCM5, NUSAP1, CPAP, USP1, NR2F2, LMNB1, RIOK3, SQSTM1, RECQL4, UHRF1, EXOSC8, DUSP2, H2BC17, HMOX1, YPEL4
Column: pone.0052205.s005.docx-0-Gene_Name
Caption: Common differentially expressed genes revealed by amplified cRNA microarray and bioinformatics analyses in MDA-MB-231 cells exposed 24 hours to 50 nM ESE-15-ol or MCF-7 cells exposed to 1 µM 2ME. (DOCX)  Click here for additional data file

Genes (135): NUP37, MDM2, SOD2, ORC1, BRCA1, BUB1B, INHBA, H3C15, CDC20, HMGA2, DYNC1I1, UBE2H, HMOX1, EDN1, PACSIN1, EIF4E, HMGB1, H3C2, UBE2I, PA2G4, SMURF2, CITED2, FIBP, PLPP3, SMC2, SQSTM1, SPC25, ALS2CL, H2AC20, CEBPB, CCNA2, CENPE, RAN, TP53INP1, CCNK, HMGB2, NR2F2, RACGAP1, TUBA4A, RIOK3, UBE2S, E2F8, KIF4A, DNMT1, MCM5, CKS1B, BBC3, SMC1A, EFNB2, HAT1, KIFC1, PPP1CC, MXD3, ESPL1, CHMP4B, CCNB1, MKNK2, EXOSC8, HERPUD1, CDT1, NUDT1, CENPN, PKMYT1, PLK1, CPAP, HELLS, MAD2L1, RDM1, DNA2, ESR1, MELK, RFC4, RAB33A, NUSAP1, CEP55, H3C4, NUF2, MXD4, DUSP1, DUSP2, IP6K2, FRK, PCNA, FOS, RRAS2, TSC2, H2BC9, ING1, H2AC21, H2BC17, CDKN3, TAF15, UHRF1, RRAD, NSL1, PLK2, H2AZ1, H2BC3, EGR1, RECQL4, KIF22, TTK, STMN1, NDC80, TUBB4B, TFAP2B, PPP2R3B, H2BC13, H3C8, TRIB2, CCNB2, DDIT4, MYBL1, USP1, SMOX, PLK4, RELB, PRKAG2, PRKAR2A, LMNB1, BUB3, LMNB2, RAD54L, FOXN2, E2F1, BTG1, PTPRJ, H3-7, DGKA, CENPL, POLA2, YPEL4, FDPS, NASP, CTSC
Column: pone.0052205.s004.docx-0-Gene_Name
Caption: Differentially expressed genes revealed by amplified cRNA microarray and bioinformatics analyses in MDA-MB-231 cells exposed to ESE-15-ol (24 h at 50 nM). (DOCX)  Click here for additional data file

Genes (120): PTPRJ, BTG1, SMOX, PPP2R3B, H3C2, DNMT1, TUBB4B, SPC25, MAD2L1, RIOK3, NASP, H2BC17, PRKAG2, MKNK2, TP53INP1, RECQL4, HMGB1, RACGAP1, MELK, SMC2, EGR1, HELLS, DUSP2, CTSC, PCNA, DYNC1I1, CENPN, YPEL4, UHRF1, EFNB2, ORC1, H3C8, DNA2, H3C4, HAT1, EDN1, SQSTM1, TSC2, H2AC20, DGKA, KIF22, NSL1, RELB, CCNB2, RRAS2, PPP1CC, NUF2, NUSAP1, ALS2CL, UBE2S, EXOSC8, FRK, HERPUD1, BUB3, CKS1B, KIF4A, H2BC13, HMGB2, PA2G4, PRKAR2A, SMC1A, PLK1, PKMYT1, FIBP, BRCA1, CDT1, STMN1, USP1, SOD2, UBE2I, RDM1, INHBA, RRAD, CDC20, PLPP3, FDPS, PLK2, TTK, UBE2H, H3-7, H2BC3, DUSP1, CDKN3, CPAP, KIFC1, CCNA2, TRIB2, CEP55, ESPL1, H2AZ1, LMNB1, NDC80, RAB33A, TUBA4A, MCM5, IP6K2, NUDT1, ING1, CENPE, CCNK, SMURF2, CHMP4B, RAD54L, PLK4, HMOX1, RAN, HMGA2, ESR1, CCNB1, RFC4, H2AC21, MDM2, H3C15, CENPL, LMNB2, PACSIN1, H2BC9, BBC3, DDIT4, BUB1B
Column: pone.0052205.s004.docx-0-Gene_Name_1
Caption: Differentially expressed genes revealed by amplified cRNA microarray and bioinformatics analyses in MDA-MB-231 cells exposed to ESE-15-ol (24 h at 50 nM). (DOCX)  Click here for additional data file

Paper: PMC3531393
